Paper: PMC9537832
Gene lists read by software from the paper's tables and supplementary files (Rummagene). Names were converted to human gene symbols, whatever the organism studied; row order is not kept.

Column: ns-2244452-226.pdf-14-N2; ns-2244452-226-suppl6.pdf-0-N2
Caption: not excluded. For lncRNA, PC1, PC2, and PC3 were 48.1%, 28.1%, and 10.2%, respectively (**Supplementary Fig. 3**)  Correlation analysis of lncRNA expression. (A) Principal components analysis (PCA) analysis with 3 principal components (PC1, PC2, and PC3) was performed to demonstrate the source of variance in our data. (B) Correlation coefficient cluster analysis, data in the color block represent the specific value of the phase relationship between 2 samples, and the color change from light to dark indicates the correlation coefficient change from low to high. N1–N3: 3 samples of sham group; C1–C5: 5 samples of control group; EA1–EA5: 5 samples of governor vessel electroacupuncture group
Genes (6): C5, C3, C4A, CACNA1A, C2, CACNB4
